Gene lists read by software from the paper's tables and supplementary files (Rummagene). Names were converted to human gene symbols, whatever the organism studied; row order is not kept.

Genes (16): CDH4, GABBR2, JAG1, MDK, PTPRO, CCN2, COL11A1, ATL1, TNFAIP6, DUSP6, MMP9, CCL2, POLA2, FYN, SLC40A1, CCN4
Column: 12943_2015_398_MOESM7_ESM.xls-Gene_onthology_common_genes-Unnamed_3

Genes (19): DLL3, CTHRC1, COL1A2, CCN1, GABBR1, NDRG2, TFPI2, CCN2, PILRB, GAS7, CCL2, ADAM19, MGP, TNFAIP6, SLC16A12, CHRNA9, CADM4, NCAN, POSTN
Column: 12943_2015_398_MOESM7_ESM.xls-Gene_onthology_common_genes-Unnamed_4

Genes (21): GAS7, CD44, KCNJ2, LGALS3, DLL1, CCL2, CCN2, FNBP1, COL5A2, A2M, DRAXIN, SHC4, LIPG, MGP, INPPL1, CCN1, CTHRC1, NUP188, POSTN, ADGRG1, P2RX7
Column: 12943_2015_398_MOESM7_ESM.xls-Gene_onthology_common_genes-Unnamed_5

Genes (18): BCAN, ADGRG1, NDRG2, CCN2, BTG2, KCNJ10, GABBR2, COL5A1, THBS2, PILRB, A2M, MAP3K7CL, SPOCK1, DRAXIN, CCL2, IGFBP5, COL5A2, IL18
Column: 12943_2015_398_MOESM7_ESM.xls-Gene_onthology_common_genes-Unnamed_6

Genes (17): GDF15, NDRG2, DRAXIN, KCNMA1, MGP, IL18, HAPLN1, THBS2, CDKN1A, NDRG1, ATP6V1B1, CCN1, CCL2, HOMER2, IGFBP5, LGALS3, IGFBP3
Column: 12943_2015_398_MOESM7_ESM.xls-Gene_onthology_common_genes-Unnamed_7

Genes (17): SIRT2, DRAXIN, TXNIP, CSPG5, CCN4, CCN1, A2M, MGP, P2RX7, LIPG, KCNMA1, PCDH17, IL18, CCL2, COL11A1, TNC, PILRB
Column: 12943_2015_398_MOESM7_ESM.xls-Gene_onthology_common_genes-Unnamed_8

Genes (16): COL1A2, SPOCK1, BCAN, ADGRV1, CSPG5, P2RX7, ZFPM1, IL18, TNFRSF21, COL5A1, ULK1, DRAXIN, PCDH17, JAG1, GABBR1, CCL2
Column: 12943_2015_398_MOESM7_ESM.xls-Gene_onthology_common_genes-Unnamed_9

Genes (18): TNC, ERBB3, DLL1, ENSA, SPP1, CDKN1A, ULK1, APOE, SLC1A3, SPOCK1, LILRB1, ATP6V1B1, EMP1, COL5A1, SNAP25, P2RX7, GDF15, COL11A1
Column: 12943_2015_398_MOESM7_ESM.xls-Gene_onthology_common_genes-Unnamed_10

Genes (16): HAPLN1, LIPG, COL11A1, NTRK2, IL18, LILRB1, KCNJ10, FJX1, BCAN, SIRT2, RTN1, SLC1A3, EMP1, AKAP7, APOE, SSPN
Column: 12943_2015_398_MOESM7_ESM.xls-Gene_onthology_common_genes-Unnamed_11

Genes (15): NRCAM, HEY2, CACNG7, LIPG, ATP6V1B1, SNAP25, BCAN, RTN1, SLC1A3, IL18, ALCAM, PCYOX1, JAG1, CDKN1A, IGFBP3
Column: 12943_2015_398_MOESM7_ESM.xls-Gene_onthology_common_genes-Unnamed_12

Genes (14): JAG1, DLL1, IL18, KCND2, ANTXR1, HEY2, SLC1A3, TNC, COL11A1, POFUT1, APOE, NCAN, CSPG5, FOS
Column: 12943_2015_398_MOESM7_ESM.xls-Gene_onthology_common_genes-Unnamed_13

Genes (16): SLC12A2, CRABP2, CCN2, CNR1, SORL1, CD44, ATP6V1B1, NRCAM, BCAN, PITPNM1, EMP1, GRIA2, CDKN1A, HAPLN1, DLL1, SLC1A3
Column: 12943_2015_398_MOESM7_ESM.xls-Gene_onthology_common_genes-Unnamed_14

Genes (12): GPC2, CSPG5, PLP1, BCAN, LEP, CCN2, NRCAM, TNC, SIRT2, ANXA1, SLC4A5, COL5A1
Column: 12943_2015_398_MOESM7_ESM.xls-Gene_onthology_common_genes-Unnamed_15

Genes (16): ERBB3, JAG1, CCN2, TXNIP, SPP1, TNC, RTN1, NRCAM, PLS3, POFUT1, CHL1, EMP1, ATP1A2, SRI, HAPLN1, GRIK1
Column: 12943_2015_398_MOESM7_ESM.xls-Gene_onthology_common_genes-Unnamed_16

Genes (14): HOPX, HEY2, RTN1, DLL1, QPRT, HAPLN1, PROM1, AMPH, IGFBP3, GJA1, CPE, BCL6, POSTN, CHL1
Column: 12943_2015_398_MOESM7_ESM.xls-Gene_onthology_common_genes-Unnamed_17

Genes (11): RAPGEF5, IGFBP3, CCN2, ADGRV1, HEY2, CMKLR2, SPP1, CLIC4, KCND2, SULF2, MATN2
Column: 12943_2015_398_MOESM7_ESM.xls-Gene_onthology_common_genes-Unnamed_18

Genes (14): ERBB3, CDK6, SULF2, JAG1, PCNA, HEPACAM, CCN2, COL5A1, PLP1, TGFA, ALDOC, SPP1, AKAP7, SLC11A2
Column: 12943_2015_398_MOESM7_ESM.xls-Gene_onthology_common_genes-Unnamed_19

Genes (12): ATL1, CHL1, FJX1, JAG1, GRIK1, SPARCL1, DLL1, BASP1, APOD, TFPI2, PCDHB5, LAMB1
Column: 12943_2015_398_MOESM7_ESM.xls-Gene_onthology_common_genes-Unnamed_20

Genes (13): COL5A2, KCND2, CCN2, COL5A1, CACNG7, PCDHB5, S100A10, GAD1, TFPI, MYT1, COL1A2, ALCAM, RPS4Y1
Column: 12943_2015_398_MOESM7_ESM.xls-Gene_onthology_common_genes-Unnamed_21

Genes (15): ATP1A2, CCN2, IL10, SFRP2, PRRX1, GNG2, CATSPER2, LMO4, CDK6, FCRLA, BASP1, CCN1, SPARCL1, PCDHB5, PCYOX1
Column: 12943_2015_398_MOESM7_ESM.xls-Gene_onthology_common_genes-Unnamed_22

Genes (15): PRRX1, CCN1, LZTS1, AKAP7, PCDHB5, APOE, SORL1, FKTN, CHL1, ADGRV1, KCND2, TGFA, FEZ1, LAMB1, IGFBP3
Column: 12943_2015_398_MOESM7_ESM.xls-Gene_onthology_common_genes-Unnamed_23

Genes (13): CD44, APOE, FKTN, SRI, ATL1, SPON1, CMTM7, VCAM1, NECTIN3, ASIC1, LMO4, CNR1, APOD
Column: 12943_2015_398_MOESM7_ESM.xls-Gene_onthology_common_genes-Unnamed_24

Genes (15): SRI, COL5A1, LEP, TFPI, SPON1, PLP1, NECTIN3, GPC2, ALDOC, UBE2D4, VCAM1, TNFRSF12A, TSHZ2, SFRP2, COL16A1
Column: 12943_2015_398_MOESM7_ESM.xls-Gene_onthology_common_genes-Unnamed_25

Genes (14): SCRG1, COL16A1, BCL6, COL5A1, GRIK1, LILRB3, HRK, BTG2, ALDOC, FCRLA, PDPN, CHL1, ADGRV1, EDNRB
Column: 12943_2015_398_MOESM7_ESM.xls-Gene_onthology_common_genes-Unnamed_26

Genes (13): ADGRV1, SEMA5A, LZTS1, TXNIP, TNFRSF12A, ERBB3, FCRLA, FKTN, CHL1, SCG2, COL5A1, PLP1, AMOT
Column: 12943_2015_398_MOESM7_ESM.xls-Gene_onthology_common_genes-Unnamed_27

Genes (12): DKK3, CD44, TNFRSF12A, RAPGEF5, SEMA3A, LEP, CTNND2, CHL1, IL10, FEZ1, BCL6, CDK5RAP3
Column: 12943_2015_398_MOESM7_ESM.xls-Gene_onthology_common_genes-Unnamed_28

Genes (12): SRI, GAD1, APOE, CHL1, MDK, DMC1, CMTM7, IGFBP5, CPE, IGFBP3, CDK6, LPAR4
Column: 12943_2015_398_MOESM7_ESM.xls-Gene_onthology_common_genes-Unnamed_29

Genes (11): IL10, ATL1, SULF2, ATP1A2, MDK, VCAM1, ERBB3, CDH4, DLL3, ADGRV1, TNFRSF12A
Column: 12943_2015_398_MOESM7_ESM.xls-Gene_onthology_common_genes-Unnamed_30

Genes (13): TFPI2, ERBB3, HLA-DRA, ALCAM, GJA1, PLP1, DPF3, CREB1, CD44, LZTS1, RPE65, SCRG1, OLFM1
Column: 12943_2015_398_MOESM7_ESM.xls-Gene_onthology_common_genes-Unnamed_31

Genes (10): SHC4, COL1A2, CHL1, CD44, CITED2, CCBE1, TGFA, CDK6, SEMA5A, COL5A2
Column: 12943_2015_398_MOESM7_ESM.xls-Gene_onthology_common_genes-Unnamed_32

Genes (12): ASCL1, APOD, CHRNA9, TGFA, LAMB1, LY96, PDPN, MYT1, CDK5RAP3, CREB1, CMKLR2, MAPT
Column: 12943_2015_398_MOESM7_ESM.xls-Gene_onthology_common_genes-Unnamed_33

Genes (12): LPAR2, MDK, APOD, TFPI, TNFSF14, OLFM1, MYT1, CDK6, CATSPER2, RAPGEF5, PSMG1, CITED2
Column: 12943_2015_398_MOESM7_ESM.xls-Gene_onthology_common_genes-Unnamed_34

Genes (11): FEZ1, VCAM1, TNFAIP6, TFPI, PDPN, CDK6, PLPP2, DLL3, MASP1, RAPGEF5, ADGRG1
Column: 12943_2015_398_MOESM7_ESM.xls-Gene_onthology_common_genes-Unnamed_35

Genes (12): ADCY1, CDK6, LY96, GABBR1, IL10, AMOT, FYN, IGFBP3, AFAP1L1, LZTS1, IL13RA2, THBS2
Column: 12943_2015_398_MOESM7_ESM.xls-Gene_onthology_common_genes-Unnamed_36

Genes (10): FEZ1, CTNNAL1, COL20A1, PTGFRN, FST, RPE65, ATL1, CHRNA9, FKTN, SSPN
Column: 12943_2015_398_MOESM7_ESM.xls-Gene_onthology_common_genes-Unnamed_37

Genes (11): SLC1A3, CCN4, BTG2, ASCL1, CMTM7, SLC11A2, SLC40A1, SPON1, ANKDD1A, GJA1, LGALS3
Column: 12943_2015_398_MOESM7_ESM.xls-Gene_onthology_common_genes-Unnamed_38

Genes (11): FEZ1, FOXO4, CDK5RAP3, GPC2, GAS7, COL5A2, TNFRSF25, LAMB1, ALCAM, KCNMA1, IL13RA2
Column: 12943_2015_398_MOESM7_ESM.xls-Gene_onthology_common_genes-Unnamed_39

Genes (12): GABBR1, PRIM1, BTG2, SCRG1, SFRP2, GRIK1, MASP1, PMP22, CATSPER2, NCAN, GRIA2, COL5A2
Column: 12943_2015_398_MOESM7_ESM.xls-Gene_onthology_common_genes-Unnamed_40

Genes (12): FEZ1, TSPAN7, RPS4Y1, MDK, ZNF22, PMP22, HES5, ULK1, POSTN, COL20A1, SEMA5A, ANTXR1
Column: 12943_2015_398_MOESM7_ESM.xls-Gene_onthology_common_genes-Unnamed_41

Genes (11): SCG2, STK36, FZD7, VCAM1, FKTN, ALCAM, FZD4, MMP9, FEZ1, NRCAM, PLCG1
Column: 12943_2015_398_MOESM7_ESM.xls-Gene_onthology_common_genes-Unnamed_42

Genes (12): DKK3, SEMA5A, CTHRC1, DDAH2, BTG2, DMC1, SMARCD3, GNG2, CLASP2, SNAP25, CLEC2D, SLC1A3
Column: 12943_2015_398_MOESM7_ESM.xls-Gene_onthology_common_genes-Unnamed_43

Genes (11): POSTN, FGFR3, FKTN, DLL3, FST, IGFBP5, LGALS3, CD68, ENC1, ZNF22, PITPNM1
Column: 12943_2015_398_MOESM7_ESM.xls-Gene_onthology_common_genes-Unnamed_44

Genes (12): FEZ1, PLCG1, TBX2, BRWD1, IL10, SPP1, ST6GAL1, AMPH, LZTS1, FOS, MATN2, LAMB1
Column: 12943_2015_398_MOESM7_ESM.xls-Gene_onthology_common_genes-Unnamed_45

Genes (12): FYN, GRIK1, LAMB1, ENC1, MAPT, CCN1, RPE65, SNAP25, DMC1, GABBR1, NECTIN3, HES5
Column: 12943_2015_398_MOESM7_ESM.xls-Gene_onthology_common_genes-Unnamed_46

Genes (10): OLFM1, FKTN, APOE, A2M, LRIG1, VCAM1, RPE65, MMP9, ALCAM, ANTXR1
Column: 12943_2015_398_MOESM7_ESM.xls-Gene_onthology_common_genes-Unnamed_47

Genes (12): SORL1, EDNRB, IL10, GRIK1, CDH4, ALCAM, SPON1, VCAM1, ASCL1, SPOCK1, SEMA5A, ASIC1
Column: 12943_2015_398_MOESM7_ESM.xls-Gene_onthology_common_genes-Unnamed_48

Genes (11): CDK5RAP3, CATSPER2, LAMB1, TNFRSF12A, GDF15, EDNRB, GAS7, TSHZ2, SEMA5A, LY96, COL16A1
Column: 12943_2015_398_MOESM7_ESM.xls-Gene_onthology_common_genes-Unnamed_49

Genes (12): NPTX2, ERBB3, COL1A2, CDK5RAP3, MDK, CTNND2, FYN, ENC1, CATSPER2, VCAM1, LEP, LGALS3
Column: 12943_2015_398_MOESM7_ESM.xls-Gene_onthology_common_genes-Unnamed_50

Genes (12): COL20A1, GABBR1, CD44, SCG2, PDPN, DLL3, ALCAM, VCAM1, MDK, LY96, SPARCL1, SLC1A3
Column: 12943_2015_398_MOESM7_ESM.xls-Gene_onthology_common_genes-Unnamed_51

Genes (10): PDPN, PMP22, FYN, TNFSF14, TNFRSF25, GRIK1, ULK1, CYTH2, DKK3, GRB10
Column: 12943_2015_398_MOESM7_ESM.xls-Gene_onthology_common_genes-Unnamed_52

Genes (10): GPC2, DLL3, AMOT, CCBE1, LY96, MST1, SEMA5A, SLC1A3, SPON1, MALT1
Column: 12943_2015_398_MOESM7_ESM.xls-Gene_onthology_common_genes-Unnamed_53

Genes (10): IL13RA2, CYTH2, FZD7, SLC12A2, SPP1, LAMB1, SMARCD3, SCRG1, NRCAM, COL16A1
Column: 12943_2015_398_MOESM7_ESM.xls-Gene_onthology_common_genes-Unnamed_54

Genes (10): MASP1, CCN1, LILRB3, LMO2, CDK5RAP3, RPE65, IL13RA2, HOPX, SLC40A1, CLASP2
Column: 12943_2015_398_MOESM7_ESM.xls-Gene_onthology_common_genes-Unnamed_55

Genes (10): MASP1, COL1A2, SPP1, TBX2, LZTS1, FJX1, CCBE1, ASCL1, IL11RA, MDK
Column: 12943_2015_398_MOESM7_ESM.xls-Gene_onthology_common_genes-Unnamed_56

Genes (11): CLIC4, FST, LAMB1, PCYOX1, HES5, CTNND2, CADM4, COL20A1, KCNJ2, SNAP25, FYN
Column: 12943_2015_398_MOESM7_ESM.xls-Gene_onthology_common_genes-Unnamed_57

Genes (10): OLFM1, MAPT, SORL1, CSF2RA, ANTXR1, SEMA3A, ASCL1, SHC4, DLL3, APOE
Column: 12943_2015_398_MOESM7_ESM.xls-Gene_onthology_common_genes-Unnamed_58

Genes (10): GABBR2, LPAR4, LEP, HES5, APOE, NTRK2, SHROOM2, POSTN, INPPL1, SCRG1
Column: 12943_2015_398_MOESM7_ESM.xls-Gene_onthology_common_genes-Unnamed_59

Genes (10): OLFM1, LZTS1, LEP, IGFBP5, SEMA3A, TNFRSF12A, RPE65, PMP22, LGALS3, HLA-DRA
Column: 12943_2015_398_MOESM7_ESM.xls-Gene_onthology_common_genes-Unnamed_60

Genes (10): EDNRB, PNCK, KCNMA1, ERBB3, VCAM1, CTNND2, CDH4, COL1A2, SHROOM2, CCBE1
Column: 12943_2015_398_MOESM7_ESM.xls-Gene_onthology_common_genes-Unnamed_61

Genes (11): SMARCA5, KAT2B, CD44, LPAR2, CLASP2, LAMB1, FST, LZTS1, CSRP2, HOMER2, ERBB3
Column: 12943_2015_398_MOESM7_ESM.xls-Gene_onthology_common_genes-Unnamed_62

Genes (10): GAS7, LZTS1, ASCL1, CLEC11A, SHC4, FST, MAPT, ASIC4, NTRK2, PDPN
Column: 12943_2015_398_MOESM7_ESM.xls-Gene_onthology_common_genes-Unnamed_63

Genes (10): HEY1, MAPT, A2M, CATSPER2, LZTS1, SEMA3A, CHRNA9, CITED2, PRSS23, SNAP25
Column: 12943_2015_398_MOESM7_ESM.xls-Gene_onthology_common_genes-Unnamed_64

Genes (9): CREB1, SHROOM2, HES5, ANTXR1, HEY1, THBS2, CTNND2, WSB1, LGALS3
Column: 12943_2015_398_MOESM7_ESM.xls-Gene_onthology_common_genes-Unnamed_65

Genes (9): AMOT, MMP9, CGNL1, MAPT, CSRP2, ADGRG1, GABBR1, OLFM1, CSF2RA
Column: 12943_2015_398_MOESM7_ESM.xls-Gene_onthology_common_genes-Unnamed_66

Genes (9): VCAM1, HEY1, ANXA1, DUSP6, CCN4, ULK1, GABBR1, FOXO4, CDH4
Column: 12943_2015_398_MOESM7_ESM.xls-Gene_onthology_common_genes-Unnamed_67

Genes (9): MMP9, STK36, PROM1, CHRNA9, PMP22, FST, SSPN, MGP, C2orf69
Column: 12943_2015_398_MOESM7_ESM.xls-Gene_onthology_common_genes-Unnamed_68

Genes (9): SOCS2, CDH4, SLC4A4, LZTS1, FIBIN, HSD17B7, LGALS3, KCNMA1, SLC1A3
Column: 12943_2015_398_MOESM7_ESM.xls-Gene_onthology_common_genes-Unnamed_69

Genes (9): GAS7, SLC1A3, P2RX7, SHROOM2, MALT1, EIF2AK4, CHRNA9, CTNND2, GPC2
Column: 12943_2015_398_MOESM7_ESM.xls-Gene_onthology_common_genes-Unnamed_70

Genes (9): GRIA2, DTL, LGALS3, MAPT, ZFPM1, ADGRG1, POSTN, SMARCD3, NTRK2
Column: 12943_2015_398_MOESM7_ESM.xls-Gene_onthology_common_genes-Unnamed_71

Genes (9): TNC, TNFRSF25, GABBR1, HEY1, SPP1, TBX2, ATP2B4, FRZB, GAS7
Column: 12943_2015_398_MOESM7_ESM.xls-Gene_onthology_common_genes-Unnamed_72

Genes (8): SUB1, SCG2, CSPG5, MMP9, ADGRG1, LMO2, ADGRG6, SPOCK1
Column: 12943_2015_398_MOESM7_ESM.xls-Gene_onthology_common_genes-Unnamed_73

Genes (8): JAG1, SNAP25, DKK3, CDH4, GABBR1, TSPAN7, ULK1, HEPACAM
Column: 12943_2015_398_MOESM7_ESM.xls-Gene_onthology_common_genes-Unnamed_74

Genes (8): CCN1, ANTXR1, SPOCK1, SLC1A3, PRRX1, NRCAM, IGFBP5, CHRNA9
Column: 12943_2015_398_MOESM7_ESM.xls-Gene_onthology_common_genes-Unnamed_75

Genes (8): PCDHB5, ANXA1, ULK1, LGALS3, CRABP2, CLEC2D, AMPH, MATN2
Column: 12943_2015_398_MOESM7_ESM.xls-Gene_onthology_common_genes-Unnamed_76

Genes (8): GPC2, GAS7, SORL1, ALDOC, PITPNM1, SLC1A3, COL1A2, FGFR3
Column: 12943_2015_398_MOESM7_ESM.xls-Gene_onthology_common_genes-Unnamed_77

Genes (8): CLIC4, CRABP2, APOE, LMO4, FRZB, ADGRG1, SPARCL1, POFUT1
Column: 12943_2015_398_MOESM7_ESM.xls-Gene_onthology_common_genes-Unnamed_78

Genes (8): PITPNM1, ALPP, TNFSF14, IGFBP5, TXNIP, EDNRB, NRCAM, GABBR1
Column: 12943_2015_398_MOESM7_ESM.xls-Gene_onthology_common_genes-Unnamed_79

Genes (8): POFUT1, SEMA3A, TNFRSF12A, AMPH, FGFR3, COL5A1, SPOCK1, SHROOM2
Column: 12943_2015_398_MOESM7_ESM.xls-Gene_onthology_common_genes-Unnamed_80

Genes (8): ULK1, NRCAM, SEMA3A, SLC47A1, SPP1, GPX7, ADGRV1, LEP
Column: 12943_2015_398_MOESM7_ESM.xls-Gene_onthology_common_genes-Unnamed_81

Genes (8): NTRK2, HOPX, CCN1, COL16A1, STK36, BCL6, NECTIN3, LRATD2
Column: 12943_2015_398_MOESM7_ESM.xls-Gene_onthology_common_genes-Unnamed_82

Genes (7): NECTIN3, PCYOX1, FGFR3, SLC1A3, CSRP2, PLP1, GAD1
Column: 12943_2015_398_MOESM7_ESM.xls-Gene_onthology_common_genes-Unnamed_83

Genes (6): CRABP2, SPP1, SORL1, SLC12A2, MYT1, APOE
Column: 12943_2015_398_MOESM7_ESM.xls-Gene_onthology_common_genes-Unnamed_84

Genes (6): CCN1, APOE, UHRF1, PITPNM1, EDNRB, IGFBP3
Column: 12943_2015_398_MOESM7_ESM.xls-Gene_onthology_common_genes-Unnamed_85

Genes (6): EDNRB, NECTIN3, TNFAIP6, COL5A2, POFUT1, TNFRSF12A
Column: 12943_2015_398_MOESM7_ESM.xls-Gene_onthology_common_genes-Unnamed_86

Genes (6): TNFRSF12A, GJA1, PPP2R3B, NRCAM, LEP, APOE
Column: 12943_2015_398_MOESM7_ESM.xls-Gene_onthology_common_genes-Unnamed_87

Genes (6): TAGLN2, FZD4, LRATD2, BUB3, EDNRB, HOPX
Column: 12943_2015_398_MOESM7_ESM.xls-Gene_onthology_common_genes-Unnamed_88

Genes (6): FGFR3, TAGLN2, SFRP2, TNFRSF12A, CSF2RA, ERBB3
Column: 12943_2015_398_MOESM7_ESM.xls-Gene_onthology_common_genes-Unnamed_89

Genes (6): LEP, ERBB3, BTG2, JMJD1C, SPP1, CD44
Column: 12943_2015_398_MOESM7_ESM.xls-Gene_onthology_common_genes-Unnamed_90

Genes (6): HOMER2, CCN1, CD44, PDPN, ZNF22, TAGLN2
Column: 12943_2015_398_MOESM7_ESM.xls-Gene_onthology_common_genes-Unnamed_91

Genes (6): NECTIN3, ERBB3, CITED2, DMC1, PDPN, RAPGEF4
Column: 12943_2015_398_MOESM7_ESM.xls-Gene_onthology_common_genes-Unnamed_92

Genes (6): CREB1, CD44, IL10, MALT1, AMOT, APOE
Column: 12943_2015_398_MOESM7_ESM.xls-Gene_onthology_common_genes-Unnamed_93

Genes (6): SLC12A2, ENC1, PDPN, EDNRB, AMOT, INIP
Column: 12943_2015_398_MOESM7_ESM.xls-Gene_onthology_common_genes-Unnamed_94

Genes (6): CCN4, CITED2, ALCAM, FOXO4, TNFRSF12A, NT5E
Column: 12943_2015_398_MOESM7_ESM.xls-Gene_onthology_common_genes-Unnamed_95

Genes (6): FZD7, PMP22, WWC1, CREB1, LEP, IL17RD
Column: 12943_2015_398_MOESM7_ESM.xls-Gene_onthology_common_genes-Unnamed_96

Genes (6): TAGLN2, AMOT, KCNMA1, FYN, SMARCD3, SLC40A1
Column: 12943_2015_398_MOESM7_ESM.xls-Gene_onthology_common_genes-Unnamed_97

Genes (6): SLC40A1, ERBB3, LMO2, IL11RA, SCRG1, MALT1
Column: 12943_2015_398_MOESM7_ESM.xls-Gene_onthology_common_genes-Unnamed_98

Genes (6): CD44, TBX2, SMARCD3, FOXO4, KCNJ2, LAMB1
Column: 12943_2015_398_MOESM7_ESM.xls-Gene_onthology_common_genes-Unnamed_99

Genes (6): SNAP25, HES5, PMP22, PDPN, CTNNAL1, LMO2
Column: 12943_2015_398_MOESM7_ESM.xls-Gene_onthology_common_genes-Unnamed_100

Genes (6): KCNMA1, CITED2, TBX2, SORBS2, CSF2RA, OLFM1
Column: 12943_2015_398_MOESM7_ESM.xls-Gene_onthology_common_genes-Unnamed_101

Genes (6): SNAP25, GABBR2, FST, MAP1LC3A, CREB1, MALT1
Column: 12943_2015_398_MOESM7_ESM.xls-Gene_onthology_common_genes-Unnamed_102

Genes (6): AMOT, CLASP2, ANTXR1, FOS, SMARCD3, HOMER2
Column: 12943_2015_398_MOESM7_ESM.xls-Gene_onthology_common_genes-Unnamed_103

Genes (6): TGIF1, ANXA1, LMO2, MAPT, HMGN2, KCNMA1
Column: 12943_2015_398_MOESM7_ESM.xls-Gene_onthology_common_genes-Unnamed_104

Genes (6): GPC2, TBX2, PMP22, IL11RA, IDS, CTNND2
Column: 12943_2015_398_MOESM7_ESM.xls-Gene_onthology_common_genes-Unnamed_105

Genes (6): NKAIN4, HEY1, POSTN, SNAP25, CAT, FOXO4
Column: 12943_2015_398_MOESM7_ESM.xls-Gene_onthology_common_genes-Unnamed_106

Genes (6): FRZB, CDH4, PMP22, ASIC4, ANTXR1, APBB3
Column: 12943_2015_398_MOESM7_ESM.xls-Gene_onthology_common_genes-Unnamed_107

Genes (6): FOS, SCG2, KCNMA1, SNAP25, POSTN, MMP9
Column: 12943_2015_398_MOESM7_ESM.xls-Gene_onthology_common_genes-Unnamed_108

Genes (6): ADGRG1, MALT1, ANXA1, PMEPA1, ANTXR1, IGFBP5
Column: 12943_2015_398_MOESM7_ESM.xls-Gene_onthology_common_genes-Unnamed_109

Genes (6): GPC2, COL1A2, SPOCK1, SMARCD3, CGNL1, AIRE
Column: 12943_2015_398_MOESM7_ESM.xls-Gene_onthology_common_genes-Unnamed_110

Genes (6): NTRK2, LMO2, CRABP2, IGFBP5, POSTN, ANXA1
Column: 12943_2015_398_MOESM7_ESM.xls-Gene_onthology_common_genes-Unnamed_111

Genes (6): FRZB, TBX2, COL1A2, CAT, NRCAM, SEMA3A
Column: 12943_2015_398_MOESM7_ESM.xls-Gene_onthology_common_genes-Unnamed_112

Genes (6): SNAP25, SMARCA5, POFUT1, PROM1, SHROOM2, SCG2
Column: 12943_2015_398_MOESM7_ESM.xls-Gene_onthology_common_genes-Unnamed_113

Genes (6): GPC2, NTRK2, HOPX, DKK3, CSRP2, FOS
Column: 12943_2015_398_MOESM7_ESM.xls-Gene_onthology_common_genes-Unnamed_114

Genes (5): ANXA1, IGFBP5, FGFR3, SLC4A4, CDAN1
Column: 12943_2015_398_MOESM7_ESM.xls-Gene_onthology_common_genes-Unnamed_115

Genes (5): CLIC4, SHROOM2, COL1A2, GPC2, ELMO1
Column: 12943_2015_398_MOESM7_ESM.xls-Gene_onthology_common_genes-Unnamed_116

Genes (5): NECTIN3, PMEPA1, IFI6, NTRK2, POSTN
Column: 12943_2015_398_MOESM7_ESM.xls-Gene_onthology_common_genes-Unnamed_117

Genes (5): ERBB3, SEMA3A, COL16A1, RFTN2, FRZB
Column: 12943_2015_398_MOESM7_ESM.xls-Gene_onthology_common_genes-Unnamed_118

Genes (5): TAGLN2, COL1A2, NCKAP5, SCG2, SHROOM2
Column: 12943_2015_398_MOESM7_ESM.xls-Gene_onthology_common_genes-Unnamed_119

Genes (5): CREB1, PTPRO, DKK3, CSRP2, TNFSF14
Column: 12943_2015_398_MOESM7_ESM.xls-Gene_onthology_common_genes-Unnamed_120

Paper: PMC4470057 (part 3 of 3)
